Gene lists read by software from the paper's tables and supplementary files (Rummagene). Names were converted to human gene symbols, whatever the organism studied; row order is not kept.

Genes (10): FAU, HTR1E, RPS15, RPS16, RPS20, RPS23, RPS24, RPS25, RPS26, RPS29
Column: biomolecules-14-01010.nxml-Table_3-Unnamed_0

Genes (9): FAU, RPS15, RPS16, RPS20, RPS23, RPS24, RPS25, RPS26, RPS29
Column: biomolecules-14-01010.nxml-Table_4-Locus

Paper: PMC11353235
